Paper: PMC6791168
Source: Rummagene, which extracts columns of genes from supplementary tables. Genes are given as human symbols even where the study used another organism, and not in the table's order.

Column: RPS-14-93.nxml--Batches
Caption: of 0.0136 (P < 0.05) (Fig. 1C) which can be clearly figured out from **Table 1**  Dependent and independent variables for various formulations prepared in this research workF1F2F3F4F5F6F7F8
Genes (6): ATP5PF, F2, F3, F5, F7, F8
